Paper: PMC9470536
Gene lists read by software from the paper's tables and supplementary files (Rummagene). Names were converted to human gene symbols, whatever the organism studied; row order is not kept.

Column: 41588_2022_1154_MOESM5_ESM.xlsx-RBPs-mark
Genes (112): METAP2, TIA1, PPIL4, GTF2F1, RBFOX2, PCBP2, SMNDC1, CSTF2T, PPIG, AKAP8L, FMR1, DDX59, DDX42, DKC1, SLTM, GNL3, IGF2BP2, SAFB2, DDX6, SERBP1, IGF2BP1, RO60, HNRNPM, TAF15, SLBP, EWSR1, DDX3X, U2AF1, SFPQ, HLTF, XRN2, ZNF622, TARDBP, FKBP4, POLR2G, NCBP2, SRSF9, DDX24, NONO, HNRNPUL1, RBM15, GEMIN5, QKI, LARP7, FXR1, RBM22, PTBP1, CDC40, SUB1, ILF3, AARS1, PRPF8, SUGP2, DROSHA, DDX55, EIF3D, FTO, NKRF, DHX30, PUM2, RPS11, HNRNPA1, RPS3, YBX3, RBM5, PUS1, NOLC1, BCCIP, SF3B1, GRWD1, XRCC6, BUD13, SRSF7, DGCR8, EXOSC5, KHSRP, SF3B4, GRSF1, HNRNPC, MTPAP, SBDS, SND1, ZRANB2, LARP4, SUPV3L1, FUBP3, KHDRBS1, HNRNPU, GPKOW, EIF4G2, FAM120A, CPSF6, LIN28B, UPF1, U2AF2, FASTKD2, FASTKD4, TRA2A, YWHAG, IGF2BP3, FXR2, NSUN2, NPM1, AGGF1, XPO5, NOL12, EFTUD2, SRSF1, LSM11, SF3A3, HNRNPK, UCHL5
